Gene lists read by software from the paper's tables and supplementary files (Rummagene). Names were converted to human gene symbols, whatever the organism studied; row order is not kept.

Genes (212): AMPD3, AP1G1, DAG1, ARRB1, ARSB, MRAS, STAT2, YWHAE, PGF, MLYCD, ULK2, CD47, RPL34, TGFBR2, RPS3, DET1, MAP2K6, FOSL2, MARCKS, RPS24, CTH, CX3CL1, CXCL14, PIK3R3, CLN3, SP3, PRKCE, CYP1A1, EDA2R, SHMT1, SOCS3, POLR1B, ADAM17, RASGRP3, RPL10A, AK1, IL17RA, CDKN2A, UBE2A, TNNC1, CCL17, SORT1, MTMR6, PAK6, HBEGF, CDC27, MGST2, IRF5, CLN5, GNG10, SORD, LBP, KHK, FGFR4, LAMB1, IRF7, TLR2, VEGFC, UBE2C, SDC2, DLD, CSF1, MGST1, NGEF, TPM4, LIF, CACNB3, GSN, PRUNE1, FOSL1, RASSF1, EMD, PIK3R1, RPL14, RPS7, NME4, EIF2AK2, ABCB7, CROT, ABCG1, MTMR1, RPL38, RPS15A, CASP1, VCL, VEGFB, LAMP2, RPLP0, ABCB10, DAPK3, PFAS, TNFAIP3, LTBR, CCL5, LIFR, FAU, EPAS1, EFNA4, NRIP1, ME1, SCARB2, CSF2, PFKFB3, ITGB1, AP3M2, DUSP5, BIRC2, IRS1, NEU2, CXCL5, FGFR2, CXCL2, PRPS2, SARDH, SGSH, MAPKAPK3, POLR2H, PSPH, HGSNAT, EFNA1, POLE4, RPS6KA5, PEX6, ECH1, CHRM5, ATR, NCOA1, TNR, ABCC3, DNAJC3, EDN1, SOCS2, AK2, MGST3, MAN2B1, TNNT2, APOA2, IL20RB, PIM1, CYP2S1, GLB1, CASP7, LIPA, PLPP3, PMVK, NRP1, ERCC5, HEXB, GADD45B, UBE2B, CDA, IL6ST, NFATC4, GSTK1, GNAQ, TK1, RPL30, ABCG2, EIF2S2, ALDH3A1, MAP4K1, BMPR2, NME6, RPL24, PAOX, GNPTAB, CUL4B, MSH6, CXCL1, SPP1, SUMF1, UBE2G2, HS3ST3B1, TTK, ARHGEF12, NFKBIA, PPBP, NFKBIE, RPS25, ABCA1, ERCC1, PML, SHMT2, ADAM10, CDK7, GCAT, CAV2, SGPP1, PRIM1, ASAH2, RDX, MDM2, CAB39L, CD14, PDE2A, CCL2, RBL2, FRS2, IQGAP2, TGFBR3, FOS, RPL27A, MAP2K4, OSMR, RBX1, ETV3, RHOD, CD22, ITGAV, PRKAR2B, ABCD3, EIF2AK4
Column: oncotarget-07-9340-s002.docx-0-Unnamed_0
Caption: gene expression array showed that about more than 1000 genes were altered by DMSO-treatment (**Supplementary Table 1**)

Paper: PMC4891044
